Source: Rummagene, which extracts columns of genes from supplementary tables. Genes are given as human symbols even where the study used another organism, and not in the table's order.

Genes (16): PSMD1, RPS13, RPS15, RPS16, RPS17, RPS18, RPS19, RPS20, RPS21, RPS23, RPS24, RPS25, RPS26, RPS27, RPS28, RPS5
Column: biol-2022-0762.nxml--Unnamed_0
Caption: at onset (not statistically significant) and shorter CAG repeat length (23 vs 25 years) (**Table 5**)  A contrast between sporadic and familial cases of SCA6No. of repeatSP1SP2SP3SP4SP5SP6SP7SP8SP9SP10F1F2F3F4F5F6F7

Genes (6): ATN1, ATXN1, ATXN3, CACNA1A, NDP, TWNK
Column: biol-2022-0762.nxml--Gene_analysis_result

Genes (14): ATP5PF, F2, F3, F5, F7, SP1, SP2, SP3, SP4, SP5, SP6, SP7, SP8, SP9
Column: biol-2022-0762.nxml--Patient

Paper: PMC10751992
